Paper: PMC11457296
Source: Rummagene, which extracts columns of genes from supplementary tables. Genes are given as human symbols even where the study used another organism, and not in the table's order.

Column: NIHMS2024199-supplement-4.xlsx-Table_S2-Table_S2_List_of_qPCR_primers
Genes (8): CANX, DDIT3, GABRA1, GABRB2, GABRG2, LMAN1, RPLP2, VCP
